Paper: PMC7763922
Gene lists read by software from the paper's tables and supplementary files (Rummagene). Names were converted to human gene symbols, whatever the organism studied; row order is not kept.

Column: cancers-12-03703.nxml--Targets
Genes (10): NPAS2, PROM1, FOXD1, BTG3, BCL2, FOXA1, MEF2D, PTEN, ATM, ATF2
